Paper: PMC10844833 (part 4 of 6)
Source: Rummagene, which extracts columns of genes from supplementary tables. Genes are given as human symbols even where the study used another organism, and not in the table's order.

Column: mmc2.xlsx-Supplementary_Table_S1-Unnamed_55
Genes (2014): PIN1 NUMA1 CFDP1 GLMN MCAM PTS IPO7 CTSV EBF2 SETD1A HNRNPH1 PRSS22 MMP7 EIF4H ENAH ACAT2 SCAMP4 ITGB5 PIR NLGN2 RAB13 AIMP2 FXYD3 GOT2 STRAP ADA ATP6V1C1 RAD23B NASP KMT2B NPM1 PBK KATNAL2 DPP3 AKR1A1 KEAP1 ACY1 F11R EIF4B SLC3A2 POTEE HARS1 DCTN5 GNE PVR DNPEP LRRC47 VCL TPD52 BPNT1 RPS21 PSIP1 YWHAH PSMC5 TMSB4X HINT1 ERCC6L EXT1 CD63 UNC45A SLC6A14 PTK2 RPS20 STC1 HNRNPR MACF1 SERBP1 NOP56 ITGB1 WBP2 CHAC2 ERAP1 VPS35 RABGGTB LNPEP CUL3 SLC7A5 CAPN2 CGN C1RL ADPRHL1 SH3KBP1 PSG9 VAMP3 EFEMP1 PTBP1 STMN1 EIF4G1 MSH2 POLR2B EFR3B SUSD2 NAXE NUDT4 SRP9 ACYP1 LYPLA1 CLPB HDGF CD44 GALE LY75 KLC1 TOP1 ISYNA1 DNASE2 LRRC59 XRCC6 NADSYN1 LTF RPS2 PSMD11 NCKAP1 SNRPA1 EVPL COLGALT1 EIF3M PEF1 EPS15 CBFB NME7 PDXK HSPD1 CLTA FBXL18 UPP1 PRPF8 ACTR3 RUVBL1 OLA1 CPSF7 DUT PACSIN2 CPA4 BCAT2 YWHAB GAPDH CPOX PSMB2 PNPO USO1 NRDC CAPRIN1 FLNA SGSH HNRNPF RRP9 HPRT1 RAP1A UBL5 CUL5 PSMC4 MTHFD1 OSMR FMR1 PLOD2 ATG16L1 FRAS1 DDX23 ZNF207 WDR1 PSAT1 PPP4C VPS37B RALA CPNE2 PTPRS FSCN1 TIAL1 APEX1 MATR3 CALML5 TPMT RHOC BTD DPP7 PSMB6 ACP1 OSTF1 LMAN2 HNRNPAB CTTN SNU13 FAF1 ANXA5 PTK7 DHX15 SNRPA PKM XPNPEP1 PSMB7 RPS14 GFUS UGP2 HEXB BROX CHMP1B GCLC PTPRG PPAT PSMG3 LTBP1 RPS27 PRP4K SERPINH1 EIF3F DDX39A KYNU PTGR1 LGMN CAPZB SPTBN2 TLN1 RDX EWSR1 SERPINA3 OTUB1 WDR12 HNRNPH3 RPL5 TRIM33 AIMP1 RNPEP PTGR2 ETF1 RPL22 TPM3 MAPK1 MEGF6 SHMT2 TPR PSPC1 AKR1C2 SVIP TBCD COPS8 NCBP1 EZR NIT2 RPL19 RNH1 RRAS APOE PRKAR2A DLG1 UROD DLD KYAT1 CROCC RSL1D1 XRCC5 RP2 CPNE1 RPL14 SYNE1 PPP2CA TARS1 RAB11B RPS3A PCNA CASP3 CNN3 GPR180 ITGAV DRG1 NECTIN1 LGALS3 ENO2 SF3A1 CRYZL1 RPS9 COPS3 ECI1 YWHAQ RACK1 EIF6 CAT PROM2 OSBP MRI1 EHD1 TYK2 PADI2 PLAU FASN DERA PGK1 EXOC8 CCT4 CNN2 NAP1L4 MIF4GD GRWD1 HSPA13 PPFIBP2 PSMD4 COPS2 CSRP1 KHSRP TMOD3 SPINT1 RNF213 CHMP1A SMS HEBP2 ADGRL1 ACTN4 MDH2 DNM1L AP1S1 CNP HYOU1 GGCT SAFB2 SYNGR2 MRPS10 NAMPT UBA5 ZNF185 COPS6 GAN ENO1 MSN TMA7 STXBP1 AFDN DCPS TIMM13 SH3BGRL MAGOH PPP1R7 MVP ERH MBNL1 NT5C ARG1 ALDH7A1 SF3B2 CPSF3 COPE FHL2 FDPS STRBP SEC14L2 SIL1 TTYH3 PGM3 ARL6IP5 IDI1 YES1 GDI1 EDF1 PLEC PRDX2 DDR1 NECTIN4 CTSD PPP6C LRBA KLK5 SEC13 AMPD2 VLDLR APP PLAUR LSR TNFRSF21 GALNT10 SND1 SNRPD2 ADH5 PTPN23 XPO1 RAB25 AP2M1 EXTL2 CST6 MOV10 GLUL MYO1D NHERF2 H2AC21 SRRM1 QPRT TXNDC12 POLR2E DDX1 ATP6V1B1 RPL7 XPOT ARF4 S100A9 RPS6 SRSF10 PFAS DBNL PPID CLUH EPRS1 COPZ1 NUDCD2 PGM1 RPLP2 TSTD1 DSC2 RBM8A DCTN1 CHST3 SNRNP70 FDX1 GALM EIF3B PRDX6 CXADR PPM1B PSMB4 DCBLD1 AAMP CLIP1 UBE2M PLCG2 TF KTN1 AKR1B1 PLBD2 LUC7L RAN ISG15 GM2A SMAP2 ANXA7 IGFBPL1 CPSF1 TSN FABP5 PSMA4 REEP5 SBDS SDF4 RPL11 MEAK7 CUL4B EIF2S2 CST3 RBX1 CCT7 PSPH STAT3 BSG ME1 ATP6AP2 HNRNPU RBBP9 RPL3 NRAS TRIM28 LRPPRC DENR VTA1 EPHB4 ENO3 GDI2 ACLY SNRPD1 SMC3 HIBCH NUCB1 ALDH1A3 EEA1 PTGFRN EFNA1 TGFB2 EFNA5 HOMER3 PAFAH1B3 TRIO ARHGAP1 ALYREF GNAO1 RBBP7 PEPD ZNRD2 SUMF2 PFDN5 LMNB2 RUVBL2 CRK POR EIF3E HLCS NTN4 FBXO3 LECT2 PDIA4 PAIP1 RAB10 CBR3 NPEPL1 COCH VWA1 NUDT1 HSP90AB1 CUL2 ECH1 SRCAP SYNCRIP ACTL6A MTREX TP53I3 SLC2A1 PLPBP CTSH DTD1 KLK8 AP2B1 CYB5R2 CLN5 NOP58 CD47 ADAM9 DDAH1 NIT1 KYAT3 ECHS1 EFTUD2 PSMD2 HACD3 PSME1 ANXA11 GMFB RAB5C RAVER1 DCPH1 TMED9 RRM1 LMNB1 DAG1 MAPRE1 SPTAN1 ATP6V1A VARS1 CP KRT6A CAPNS1 GNL1 TGFBI FNBP1L RPS18 CLTC PRMT5 AXL GCLM ALDH16A1 LYPD3 SEMA3E JPT1 HMGCS1 RRBP1 ACAT1 MVD CHID1 USP14 GSN SRI PSMC3 PSMA5 GOLGB1 WDR5 DDB1 SEMA7A NT5E COX5A POLR2H PRSS8 PPIC PRPF40A CPSF6 FAM50A RACGAP1 RPL29 MTDH UPF3B MDH1 PPP1CA MYO1B PGRMC1 FKBP4 ARFGAP2 SLTM CTR9 AACS FUS SFPQ EPS15L1 PTPN11 ACOT7 IDH1 BAG6 FCGBP ATP6AP1 NEU1 SH3GLB1 LCN2 RPS27A SEC22B EPHB3 SACS ARHGEF18 DNAJC3 DDAH2 MCM3 NXF1 AKR1D1 PPP2R1A TTC38 PRDX1 DPYSL2 QSOX2 KDM1A PPME1 SMC4 THBS1 DARS1 IGF2 AK1 BUB3 LY6D HSPA2 TRA2B CFAP47 LSS PLAA VASP CC2D1A SULF2 GLO1 YWHAZ MDK RSU1 EPHB2 TRMT112 ZC3H15 MEGF8 DYNC1LI1 EIF3L ACYP2 EXOC5 VIM SLC1A4 PLIN3 RBBP4 PRPS2 PCBP1 MTAP LTBP3 CRISP3 ALDOC AGRN SUB1 CBR1 RPL7L1 GNPDA1 HEBP1 ANK3 ETFA HNRNPL MAN2A2 DBN1 PGM2 KHDRBS1 PPIF FABP3 ROBO1 KDM5A GCC1 MGP DCTPP1 ART4 VASN SOD2 TIMP2 SLK GNB4 PRKDC MICA IFI30 PSMA2 NAGK SPTBN1 MKI67 ANG ANXA8L1 PDHB AGA SORT1 PRPF19 UBE2L3 GOLGA4 SRSF3 TPP1 RPL26 DYNLT1 LUC7L2 GMPS LRP11 CPVL DNAJA1 STRN BLMH S100A16 XYLT2 IQGAP1 STC2 MIF SMAP1 DNAJB1 GALNT2 FEN1 VPS13D H4C1 CCT2 PRPSAP1 PSMA6 RPL4 IGFBP2 NAA15 TRIP10 NQO2 COX5B ATP5F1A CAST LRP8 IARS2 RPL27 WDR48 AIP UBA1 CREG1 PRDX5 ADSS2 PRKCSH AHSA1 H1-2 ELAVL1 C3 COPG2 MFGE8 FKBP1A SLC6A9 ARL6IP1 B3GALT6 GTF2I CD14 MYLK MANEAL KPNA4 EIF4A1 METAP2 ARHGAP8 PPIB IGF2R CDV3 UBA6 LMNA BAIAP2 S100A7 RALY KIF5B EFNB2 STX7 ADSL HLA-A PCCA ARPC3 LXN LGALS1 M6PR TPD52L1 SLC30A1 SRC POLR2A IGSF8 MUC5B PSMD9 NUP50 KIN TCP1 IARS1 TANC1 AGL RPS5 CRIM1 PSMB8 DAPK3 YARS1 RPL17 CACYBP PPT1 SLC12A2 MAN2B1 CNOT12 PDS5A PDGFRB GANAB SAFB IGSF3 IQGAP3 CCN1 DPP9 VAMP8 TIMM9 IPO8 HNRNPM CCAR2 CDCP1 POLD1 HP1BP3 JUP TXNDC17 FN1 UBA3 CEP164 EEF1G PCM1 PAK2 NDC80 CLDN3 GAA RBM26 CFL2 HERC4 CTSL DDX6 PPL GCNT2 MYO1C PHF5A BCLAF1 CDC37 AARS1 FKBP3 ALCAM CAND1 ARPC5 CTSF LOXL2 NR2C2AP NHP2 NCK1 NLN EML2 CAPZA1 C4B MATN2 VAPA PLD3 MAPK13 ST14 C2CD2L RNASE4 SMU1 SPINT2 MANF GNB2 TSNAX RTN4R AK2 EML3 NAGA SSRP1 ARGLU1 B2M MCM7 VPS29 MYH9 EXOC7 DDX39B UBE4A SFRP1 ACTR2 NAP1L1 PM20D2 MCM2 MB HNRNPDL SDCBP LAMB1 FTH1 ATP1B1 SRSF1 UBLCP1 TACSTD2 TCEA1 TCN2 GNAS MTA2 SRXN1 ISOC1 MYG1 PRRC2C KPNB1 ZFPL1 INTS5 RPA2 PCDH1 RPL18A ANP32A GSPT1 UBE2V2 COPB2 IPO11 VPS28 PSMG1 EXOSC8 PCID2 ELAC2 NPC2 PPP2R2A PSMC6 POP1 CORO1C UBXN1 PCMT1 CDH3 ECM1 UBE2G1 RCN1 PRKAR1A RPS7 S100A8 GRN CACHD1 SCRIB H1-5 BLOC1S1 EEF2 ATP5PO COL4A2 ARF1 TJP1 KLK7 DSC1 RAB14 RPL13A LSM3 WDR43 TNFRSF12A USP5 H3-7 DHX16 CDH1 ADISSP SEMA4B NTN1 RAB7A IDH2 HADH MYO6 SOD1 SLC1A5 SWAP70 SNRPD3 TSPAN6 LIPG EPS8L1 NUP37 OXCT1 PSMA7 HSPE1 INHBB RPS3 SRGAP2 DIP2B PRMT1 CSTF3 STX4 CD55 TRIP11 GLB1 CALD1 CYRIB HAT1 UTS2 PSMA1 GOLGA7 FLNB AASDHPPT ANPEP PDAP1 NARS1 PNP ATP1A1 TKFC PARK7 SORD TXNRD2 PAAF1 TXNRD1 FERMT2 TFRC APEH TUBB6 SERPINB1 RPL10A CS PCNP ACTB PSMD5 B4GALT3 IGFBP4 VAMP7 FLII CDC42 CD59 SF3B1 HK1 SRRT ERP44 RPL10 ROR1 CHORDC1 SH3GL1 RO60 TAGLN2 ANXA1 CCDC124 KARS1 PHLDA2 VAPB SUGT1 NCSTN DRAP1 SIAE ELOB KPNA1 COL18A1 RBMX NPM3 PRCP PRNP FZD6 OPA1 SEC31A CIRBP MCM4 PABPC4 CTSB CNBP CLSTN3 TTC9C EIF4E ZBTB40 LRRFIP1 APLP2 AP2A1 MYH10 PEX3 ACOT13 CELF1 SEC23B PTMA NEDD4 PRDX3 BOLA2 FGFBP1 PPA1 NUCLEOLIN DNMT1 ALDH9A1 RPUSD2 GPD1L YWHAG SRPRA GSS EIF2S1 KMT2C SEC23A CCT3 CPD NRP1 CIAPIN1 ARRDC1 LBR PALS1 AP1M1 ROCK2 TWF1 FTO DCTN3 LAD1 STK24 PSME2 ACO1 GPC4 PDCD6IP DLG5 PLA2G15 IMPA2 DCD CD276 FAM20C SUPT5H HNRNPK PROM1 CMPK1 DHPS PABPC1 RBP1 GABARAPL2 ITGA3 SLITRK6 SSBP1 CCT6A WASF2 SDC1 BCAM MTHFD1L NUDC CAPN1 NDST1 B3GNT3 KRT6B NXT1 TPM1 HMGA1 ASRGL1 MGAT5 EEF1E1 CKB DKC1 ADAM15 PSMB1 UBE2S PRSS3 ANXA4 VCP CD82 CUTC ADGRL2 EIF2B5 CTNNB1 CPAMD8 RHOA VDAC1 SAR1B CYFIP1 ALDOA SH3BGRL3 CANT1 ME2 PAXX TJP2 TSPAN14 TIPRL SPTA1 AHNAK EIF4A2 ILF2 COPS4 LAMC1 KRAS QSOX1 MYH6 RBM4 CELSR2 PGP STAT1 SAE1 ANKFY1 TPM4 PDIA6 NRBP1 MME LANCL2 RPA1 ARPC2 ASL TPP2 EPHA2 SLC44A1 SMC1A ARL8B STXBP2 KIRREL1 NME1 MAN2A1 CTH PCSK9 ARHGEF17 HINT2 RHOG SELENBP1 PDCD5 PSMC1 FARSB TCOF1 YWHAE CCT5 ANXA6 RPS25 MANBA NCAPD2 RHEB LARS1 PCBD2 RPL13 EIF3D LRG1 VPS37C ABI1 CKMT1A CCT8 S100A13 AZGP1 CLSTN1 PITPNB DAZAP1 SEC24C KRT1 CSE1L ELP1 GLOD4 EXT2 DCAF7 CZIB NHERF1 B3GAT3 SKP1 MPZL1 HSPA6 CHI3L2 ANP32B TUBB LRRC40 CTPS2 KIAA0319L CAMK2G GBP1 UBE3A BZW1 RPL6 SYPL1 RPL35A DSC3 PTGDS DYNLL2 ASF1A B3GNT2 RTN3 ARF6 NUTF2 PICALM B4GAT1 RCSD1 RPL24 LAMC2 CAP1 PSAP PPIA RPS13 EIF3H CTSA ACBD3 PDCL3 RANBP3 RPL32 MRRF RPL23 PSMA3 YBX1 GLG1 CBS IL27RA LAMB2 CD46 NIBAN1 CTSS FUCA2 HIP1R ABHD14B PSMB9 DUSP23 PDCD6 GOLM1 PDE12 MAPK15 PFKL NECTIN2 PSMD3 SCARB2 SYNE2 OSGEP OAT CORO1B VDAC2 RPSA VPS4B HIKESHI ITGB4 MTPN NIPSNAP2 TRMT1 ESYT1 SON ARHGDIA EIF2B2 NUDT5 ASS1 DYNC1I2 CTPS1 CILP2 SEMA3C IGFBP7 WDR6 RPL18 PSMB5 PLSCR1 PTPRJ PAICS EIF5B SCPEP1 ATP5F1B CARMIL1 LTA4H SF3A3 ARPC4 NAE1 FAT1 RAB3D DHX9 RABIF CARM1 PDGFA IDE SNRPE MYL6 RTF2 LYZ PREP HSPA1L UBA2 GBE1 UBR4 EXOSC6 SUCLG1 CUL4A CALR APOA1 ACAA2 COL4A1 REXO2 ZC3H11A COPB1 SRM PKP3 FAT2 ZRANB2 RPL28 TOR1B PCBP2 COTL1 MAT2B G3BP2 GIPC1 S100A10 NUDT21 ITGA6 OAF IPO9 WARS1 UBE2T TXNDC5 KLK6 PITHD1 DDX42 CBX5 TWSG1 RPE CCN2 JAG1 HSPB1 RANBP1 MARCKSL1 CFL1 CLIC4 NT5DC1 RPL34 STXBP3 PFDN4 PTRHD1 APRT DNAJC13 CSTF1 SLIT1 MGAT1 SEC24A NCDN COPS7B ACTR1A IDS DDX17 NAA50 YKT6 PYGB PLOD3 NONO PRMT6 HUWE1 EGFR SMPD1 NPEPPS SMARCC2 GALNT3 GSTP1 GGPS1 SULT2B1 HNMT TNNC1 PHGDH TMPO TBCC PLS1 CXCL8 SLC44A2 SDC4 STEAP4 COL6A3 VPS26B PFKP RANGAP1 COPA DIAPH1 PAM LASP1 S100A14 SOSTDC1 CLU PAPSS1 DNAJC8 RAP1GDS1 P3H1 BABAM2 UCHL3 CPM GOT1 RPS12 PFDN2 FARP1 RPS17 SMCO2 NUDT2 LLGL2 GNS HNRNPUL1 SF3B3 BKGD SERPINB6 CBX3 BMP1 FSTL1 S100A11 LARP1 GUSB PPP5C TRAPPC3 LAMA4 AMFR OLFML3 CSDE1 GMPR2 GRPEL1 USP9X ZFR AP3B1 EHD4 CCT6B QPCT DYNC2H1 ATP2B1 CSF1 HK2 TNPO3 IMPDH1 LAMA5 CD109 KLK10 RTN4RL2 GSR RAB2A PPIL1 LAMP2 NUDT3 GPI CSTA SKIC8 WDR77 MAN1A1 A2M MAGOHB TKT RPS15A TGOLN2 ACO2 ARHGDIB PWP1 PAFAH1B2 PLXDC2 ILF3 TPT1 UBL4A ITFG1 TSLIG1 GNAI3 EPHX1 PCBD1 ERAP2 POLR1A CHST11 HCFC1 ENOSF1 UBAP2L MGAT4B FAM234A PTPRK UBE2K G3BP1 CRYZ SMC2 SLC38A2 PTP4A1 PTTG1IP KRT18 ADI1 PFN2 DTYMK IMPDH2 RPL23A DSG2 LHPP C4A RNPS1 RPS10 MAN1B1 PFN1 ADGRG1 RPS19 HLA-B ALDH1A1 PTPA NSFL1C MYH14 AP2A2 UPF1 FUBP1 NME2 NANS ITGB6 PLXNB2 TFG S100A4 PPIH LAMP1 HIBADH DCBLD2 STIP1 PITRM1 ICAM1 CAD NAPA PRSS2 GLUD1 HMBS AAMDC DBI NAGLU PLS3 PODXL ITPA MACROH2A1 DSG1 TBL1XR1 PTGES3 SRSF6 VWA3B GSTO1 HNRNPA0 UEVLD DYNLL1 UCHL5 DNAJC9 UFC1 NIBAN2 FAH SUMO1 ATP1B3 ATXN10 HSPA8 ABCF1 GFPT1 PEBP1 ARPC1A EIF3J HSP90B1 MBTPS1 GPS1 SNX3 USP24 ADGRG6 RPL15 ARPC1B ABHD10 SORL1 COMT SGTA ADK HLA-C AP1G1 U2AF2 SF3B4 FH BLVRB KPNA2 ASAH1 HSPA9 ADAM17 VPS26A CCDC80 NSF GRB2 RAP2B KIF23 PPIE RTN4 MUC1 NAPG CLDN4 ASNS PURB SRP14 GNB1 PKP2 SMARCA5 HSPG2 PSMD13 ENOPH1 ANP32E AHCY HMGB3 CNPY3 EIF5 ACTN3 GGH FXR1 UCK2 RTCB GYG1 EXOSC7 ANO6 BLVRA UBE2V1 GYS1 IMPA1 HSD17B4 ZPR1 EML4 CSTB CTSZ XPO5 IVL ICOSLG GLRX3 YTHDF2 STAG2 PARP1 C1QTNF3 MAP4 ADAM10 LDLR SRRM2 HNRNPC TMEM65 RALB CRABP2 PDXP CAB39 TXNDC15 ESD LIF EIF4A3 LYPLA2 PURA ACSS2 ASCC3 MDN1 AIF1L NOTCH2 MYOF STAMBP CLASP2 PPP3CA QNG1 CNOT1 PXDN HMGB2 CSNK2B SSB CD9 MAP3K20 ANXA3 SDHA EIF3G PGLS SEMA3F TRIM25 NIF3L1 P4HB PRDX4 ERP29 HNRNPD PSMD8 CUL1 CDK1 PLCB3 PSMC2 GNPNAT1 LDHA CFB AKR1B10 FAM20B NOTCH3 ABCE1 PLSCR3 ABRACL RPL7A PDLIM5 HEATR5B SLPI NACA EPHA4 API5 TSG101 TUBB4B PIN4 TRAP1 PPM1G PABPN1 CRISPLD2 GALNT6 MAT2A BAG1 ADPRS IGFBP3 CX3CL1 LSM6 PSMB3 GOLIM4 SART3 SRSF2 HSP90AA1 FASTKD3 PGM2L1 GEMIN5 FAM3C CADM4 GET3 SMPDL3B RPL37A NMT1 TINAGL1 SARNP GRHPR EIF2B1 PLRG1 GMPPB MEMO1 DSP LAGE3 PLXNA1 DIABLO TPI1 ARRB1 AIFM1 RAI14 CAPZA2 BZW2 STAU1 BANF1 PPP1R14B XPO7 GALNT1 GLIPR2 COL6A1 MCTS1 EEF1B2 IGFBP1 EIF2A RARS1 UBQLN1 SRP68 DDX21 RPL21 CD2AP RPL27A FBLN1 RAP1B GBA1 RPL12 PFDN1 PSME4 PSMD12 CPNE3 ELOC RBM3 TBCA SFN EPB41L2 COA6 MCM5 NUDCD1 TNC TBCB THOP1 UBE2N RPS11 CTSC AP1B1 PPIL4 TTC13 RABGGTA SCFD1 DNAJA2 GNAI2 RPS4X COL12A1 AGO2 FUCA1 LAP3 MINPP1 BAG2 ECPAS DSTN PGD TP53BP1 EIF3I MARCKS DNPH1 PCDHGC3 PAK1IP1 DUSP3 NEXN GMDS CASK CYCS NEO1 SCRN1 OGFOD1 PSMD7 G6PD RCC2 HNRNPUL2 PLOD1 TTLL12 PIP NT5C2 PSMD6 PI3 PPCS GALNS HDAC2 HRAS XPO4 CARS1 USP7 PLP2 PPCDC HNRNPA3 COPS5 SLC38A1 TMED10 ICAM5 EIF3A ATP6V1G1 PAFAH1B1 ATP6V1B2 PGAM1 RAB21 EEF1D PUF60 PPP1CB MAN1A2 SRSF7 HSPA5 TIMM10 TUBA1B PSMD1 PYGM RARRES1 GBP2 RPL30 CAPG GART PYCARD TNPO1 UGGT1 SLC5A6 HSPA4 AKR1C1 LANCL1 MCM6 CAPN7 THRAP3 DDX5 GSTM3 NHLRC2 APIP RPL31 UBE2I PSMD14 MET SERPINB12 LACTB2 PACSIN3 RNASET2 CLIC1 RAD50 SNRNP200 TXN CASP14 RPS16 RANBP9 PSMG2 CTSO RAE1 CEACAM1 NAA25 CTNND1 RCC1 CAMK2D CNDP2 CFAP20 RPS28 COPG1 RAD23A VAT1 B4GALT5 ELP3 MYO18A PTPRF PCK1 ARCN1 TIMP1 PA2G4 C1R ACTR10 DEK SUPT6H RPS8 NAA10 KPRP LSM8 TPD52L2 S100A6 HEXA RPL8 ACTG1 IPO4 CANX ECE1 TPBG GPC1 NDRG3 TMEM132A RAB6A RPL35 CNPY2 GALNT7 ACTN1 UBE2A LIN7C HSPH1 MGAT4A DYNC1H1 POLR2G AP1M2 TXNL1 ATIC ATRN BLOC1S2 CPNE8 LDHB IST1 PCK2 NCAM1 GAS6 OLFM4 PRKACA SUPT16H RAB35 PDIA3 GPHN TALDO1 IPO5 CALU CKAP5 LGALS3BP TFPI EPCAM FLOT1 STMN2 BOC FKBP15 DCTN4 HNRNPA2B1 TXLNA

Column: mmc2.xlsx-Supplementary_Table_S1-Unnamed_63
Genes (1844): GLIPR2 SERPINB6 SECTM1 ADH5 H1-4 DUSP3 DDB2 BTF3L4 ACTN4 MCM7 EIF4H EPHB2 GNS RPS3 SUOX CCT5 IL27RA TSTD1 GLOD4 TXN RAB6A RBM8A ICOSLG CD9 PFKP C3 RAB13 KARS1 PTGES3 GSTO1 LHPP NMT1 LRP8 ARL6IP5 PRSS8 NONO QNG1 GGPS1 DLG1 EPS8L1 PKM BLVRB STRAP ARPC3 SLC4A2 SUPT16H CTSC LUC7L ATIC UCHL3 BZW1 SUGT1 CPNE3 CARM1 EIF3H FAM20B NOP58 EPS15L1 SRI PLOD1 NCSTN GDI2 CKMT1A RPL18 SLC38A2 SMCO2 SAE1 TSG101 SRRM2 COMT AHNAK EEF2 PRPS2 IFT25 LSM8 S100A2 CHMP4B TFG HARS1 VEGFA PRSS22 LYPD3 ALDOA NUCLEOLIN MYDGF CLIC1 CLNS1A ALCAM CALR DAZAP1 TJP1 UBE2M PLP2 SPTA1 PRMT1 CALU VASP SH3BGRL3 KLK6 SYNCRIP STRN UBE2L3 ST14 CYB5A CAP1 BKGD GPHN INTS5 PA2G4 PPCS SHTN1 HELZ2 APP OBP2B CACHD1 PTK7 DAG1 NT5DC1 B3GNT3 AXL GULP1 RPS9 CDH1 RAP2B SMARCC2 LAMC2 POLR2H CANX KDM1A RAB11B LGALS1 HOMER3 CTSV TYMS EDF1 SLC44A2 VPS29 PSMB8 FLNB SRSF6 PCSK9 PRKAR1A PDE12 CXCL8 TPMT SERPINB1 TRMT1 VTA1 AARS1 NME2 ASNS CFB RACGAP1 PFDN5 SEMA3F IPO4 ACSS2 WDR12 IFI30 MCM2 KPNB1 CNBP GSS ARCN1 NACA PGD HCFC1 MAPK1 CYRIB CAPZB S100A13 JAG1 CELSR2 DNAJA1 EFEMP1 UBE2V2 EIF3E KIF5B EIF3G CPNE1 NUTF2 EXT1 C1R PYCARD ITGB6 KLK8 MATN2 EIF5B DBN1 AAMP AAMDC MAP4 ADISSP MICB FASN PSMC2 TAGLN2 GSR ROBO1 NARS1 SARNP RSF1 PLXNB2 ZBTB40 PDLIM1 HSPA5 TSNAX CUL4B STX4 CSTF3 PPIE PAFAH1B3 MARCKS PRPF19 AK2 MANEAL CLN5 HK1 FUCA1 ZFPL1 TXNDC12 PSMD7 VPS35 TBCD KRT1 B3GALT6 RPSA PLA2G15 CPVL MAPK15 BUD31 RPL3 HNRNPL DCTPP1 CST6 HSPD1 HNRNPUL1 TXNDC17 ECH1 CAPZA1 GNA11 CKB HEATR5B RUVBL2 PPP1R7 CEACAM1 PSAT1 CBR3 PIN1 SF3B4 CCT2 YARS1 UGGT1 MAN2B1 G6PD DBI AAR2 SEC23A LGMN TF EIF2S1 ITPA TACC2 MAT2B PPM1G STIP1 YWHAE STX7 MVD ELOB STXBP2 FEN1 EML2 ANXA7 MYG1 ACTBL2 ARL1 SHMT1 GBP2 GRN DSP H1-2 SAFB ACO1 MCM3 HEXB ENO2 RBM3 CUL2 PPP4R1 CXADR NIT2 PFKFB2 MGP CST3 PLCB3 IGFBP3 RPS27A CACYBP EFNA1 RAP1B TRMT112 API5 MVP CSE1L WARS1 HMGA1 RBM4 CSF1 HIKESHI PGP SSRP1 TPD52 DYNLL1 GANAB ZC3H15 OSBP RCN1 BMP1 MSN RPL7A GPI EPRS1 FKBP1A HSPA6 SERBP1 QPCT DCK CCT6A HSPB1 NEO1 SLC1A4 NXT1 RPL23 IPO9 OXCT1 COMMD2 GYS1 DERA RECQL ATP1A1 RPS11 PRKACA CX3CL1 EEF1G PTPRG SPTAN1 RABEP2 CAMK2D TACSTD2 RNH1 IARS1 A2M RAB18 TMED10 EHD1 FBLN1 LAD1 GEMIN5 MAGOH GNE MGAT1 PLPBP RAP2C RPL24 JUP MYO1B SEC23B HSP90B1 NSFL1C SFRP1 IGSF3 SGSH LOXL2 LASP1 PAFAH1B2 LIPG RTN4R SERPINH1 IPO5 GAN MKI67 TXNL1 DYNC1H1 FAU UBA1 KDM2A SLC12A2 S100A9 MATR3 CCN1 ISYNA1 CD82 ATP6V1A TCOF1 NLE1 SNRPD1 LGALS3 IGF2R SLC5A6 CD59 NR2C2AP CTSH TCN2 DPYSL3 LANCL1 HSPA2 UPP1 GCLM PARK7 PGLS SUPT5H APIP UBE2S EIF2S2 EIF3B RHOA CHD4 EPCAM PITHD1 OLA1 TBCA FAM3C TNFRSF21 TNFRSF12A SF3B2 MAEA COPG2 CDV3 ENO1 TKFC IGFBP4 MAPK14 ACYP1 GOLGB1 ADA RPS4X PPP2R2A ENOSF1 SLC39A10 CS NAPA NUDC DIABLO GCLC FUS LSM3 RTN4 PDCD6 GMDS SOD1 ASAH1 ADI1 RNMT PSMA3 PEPD RAB10 TTYH3 ERP29 DAAM1 SRSF10 COL4A2 ARRB1 UBE2A RRP9 NADSYN1 SDC1 FDX2 PPP4R2 PRPF6 HNRNPD ITGAV RDX CFL1 ISOC1 PFDN6 RPL32 RPS18 ACLY S100A8 FAT2 UBXN1 EIF3M GALNS PNMA3 DDX1 OGA CORO1C IMPA1 DCBLD1 PPM1A TIMM13 TTC38 TATDN1 PAK1IP1 IQGAP3 CANT1 NAGA PRRC2C IPO11 TALDO1 CNDP2 MYO1C EIF3F ATP6V1E1 FARSB CNN2 RAP1GDS1 RPS20 SNRPF OSGEP PLBD2 DNAJC13 ACTR1A CMPK1 AASDHPPT SNX12 ASRGL1 CPSF3 ADGRG1 LRRFIP1 SEMA7A COPS4 WDR82 GABARAPL2 SKIC8 KLC1 AMPD2 UBE2K EFNB2 GART RPL13 NIT1 PFAS GPC1 THOP1 PPP4C NAE1 PPP4R3A CASP8 HEBP2 NAXD POR SNRNP70 CD14 EPS15 NRP1 LAMA5 MYH14 CDC42BPG MCM4 XYLT2 AHCY MMS19 MTRES1 ARGLU1 IGFBP5 CKS1B G3BP1 PSMB3 VAC14 GNAI2 ARPC2 ADAM10 PPP1CA CD63 FAM20C APOE NTN4 SDHA NRDC DCTN3 HIBADH HLA-A RPS15A MYO18A GUSB GLUL RPL19 USP15 AP1M2 GLRX3 PURA SNX3 POLD1 ABHD12 CHAC2 SYNGR2 CNP HUWE1 PRDX5 LANCL2 PSMC1 MDN1 ATP6AP2 IGFL1 UBL4A PDLIM5 SERPINA3 TXLNA MAN1A1 MPZL1 HIP1R ACOX3 COPE PACSIN2 CPSF1 MTREX ABCE1 ADAM17 PGK1 PSMB2 PSMA5 LAMP1 NECTIN1 S100A7 JPT1 COL12A1 GPX4 TGFBI AP1S1 B2M ACTN1 ARPC1B ATXN2L ANXA1 DHX9 VAT1 SSBP1 PDIA6 NUCB1 NOP2 VPS26B CCT3 HYOU1 CYCS ARHGDIA ACTR2 PHGDH TXNRD1 ESD SNU13 CHERP DSC3 CUL3 GRHPR MCM5 PSMB9 GMPR2 PCDHGC3 CHST3 GSPT1 LAMB1 PABPN1 EIF2B1 NOTCH2 SULF2 PTTG1IP ATRN PAIP1 SMARCE1 PIP COPS5 CASK TIMCC MIA DCD TPM3 SNX1 SLC1A5 SUMF2 CREG1 PFN1 MTHFD1 AKR1C2 IQGAP1 USP24 PPCDC SRM PDGFB HSPE1 UBR4 DNAJC8 U2AF2 IGF2 ALDH16A1 CRYZL1 SLC6A14 PSMC4 PSMD9 GGCT XRCC6 YWHAH EML4 CCT4 H1-5 C4B MCM6 STOM GALE BAIAP2 PODXL PAFAH1B1 NUDT1 CLUH LAMA4 DCTN5 PSMD2 LY75 HDLBP STAM2 HNRNPAB TFPI PDLIM7 SBDS COL18A1 CAPZA2 ELAVL1 CAD CSTF2T CLIP1 MAT2A SFPQ ACAA2 TRAPPC3 SELENBP1 ILF3 RPS23 EML3 MBTPS1 UCHL5 CUL4A ESYT1 SLC25A5 LAP3 TNPO1 MTPN RPL18A BAG6 GOT2 GAA RABGGTB MACF1 MYO6 S100A14 SLPI RPS3A CRYZ HBA1 GALNT7 USP9X RPS10 KRT6B OAF S100A11 CSTF1 SNRPD2 PRCP C1QTNF3 MFGE8 VAPB ATP1B1 PDAP1 UBE2I CARHSP1 ALDH1A3 ARF1 STK24 TXNRD2 AGL HK2 MCTS1 SRSF5 PCDH1 SORL1 LMNB2 S100A16 FKBP3 GLO1 BZW2 EIF4A3 PSMD3 LRBA ALDH7A1 MTAP OLFM4 SNRPA AHSA1 PCBD1 ZNF207 CTTN PRKCSH LTBP1 ZRANB2 HSPA9 GNAI3 GOLM1 AP1B1 FBXW10 RAP1A CKAP5 RPL30 VAPA GALNT2 ITPR3 COPB2 PLRG1 NT5C2 SRSF7 CLIC4 RBX1 RNPS1 RBP1 INHBB NEU1 RPA2 SIL1 LMAN2 SLITRK6 SEMA3C STAT3 CHST14 SFN EPHB4 UBL5 EIF3J EIF3L EIF4B COPG1 FXYD3 ACP1 LNPEP SSB CRISPLD2 POTEE RO60 RPS19 WASF2 NUP37 DAPK3 RPS25 PSMD4 NHERF2 PPP1R14B PPIC IDH2 NUDT21 HSP90AB1 RPL10A TPM1 CCAR2 SLC3A2 KPNA3 DDAH1 CRISP3 STMN2 PCID2 ANK3 ARHGDIB TPT1 DCPS CDC42 DYNLL2 FAH FGFBP1 PUF60 SH3GLB1 CTPS1 SNRPA1 EPHA2 CTSD NCAPG H4C1 FNBP1L KLK10 STAT1 EWSR1 RPL15 GALNT10 PFKL HLA-C H3-7 ALYREF TMSB4X TCEA1 ITGA3 CORO1B DYNC1I2 NAGLU TBL1XR1 EIF3A PLAA PSMD8 FABP5 SMC3 PFDN1 PSMD1 PRNP EXOSC4 FN1 ZMYM4 RANBP1 XRN2 NOLC1 PPP2R1A UBE2N QSOX2 EXT2 IGBP1 MICA VWA1 PPIH RHOC BCAT2 EIF3I MYL6 PDGFA LIN7C ANXA8L1 RAD23B TRIM33 PSMA1 CLSTN1 CASP14 TOP1 VAMP8 RAB14 SF3B6 KMT2C FAF1 CHI3L2 FHL3 PGM1 TGFB2 PACSIN3 PDIA3 GLUD1 AGRN HSPG2 DCTN2 KIFBP GCC1 PLS1 MAN2A2 SNRPE CDH3 MINPP1 RHEB ME1 YWHAB RBBP7 SCPEP1 RTN4RL2 SRP14 CFL2 STC1 SNRNP40 SPINT1 GFPT1 TSLIG1 CD81 PYGB RAB2A POLR1C PSMB4 TRA2A PROM1 NCKAP1 AKR1A1 TIA1 CRIM1 MAN2A1 EXOSC8 ETFA PSMD5 ACTR3 IDH1 IGFBP1 UBA6 ACBD3 PRPF8 DLD NLN DIP2B YWHAQ ITGB4 TNNC1 SH3BGRL TNC HNRNPH3 ABHD14B DSC1 TINAGL1 CHSY3 NRAS MUC5AC CDK5RAP3 ATP5F1B AGA RPL5 DDB1 FDX1 PCBP2 MARCKSL1 USP14 DDAH2 RPS2 METAP2 IGFBP7 SND1 HDAC2 RPA1 BAX PPIL1 ATP12A KYNU AKR1B10 PLSCR1 F11R DNAJC9 PCM1 CTH HLA-B KLK5 ANG VARS1 PRDX3 B3GAT3 PRDX2 PSMD14 PLAUR GUK1 MYH6 APLP2 AIF1L WDR77 ARPC1A ECM1 RACK1 CD55 ARHGAP1 SMC2 ZPR1 KTN1 TIMM8A ECI1 CLTC SPINT2 YES1 LUZP1 MAPK13 TKT PDGFRB ARHGEF17 PAICS USP7 HNRNPM NCAPD2 RPS16 GRWD1 ENOPH1 PPP6R3 RPL23A ERH CBX3 DYNC2H1 MSH6 MEGF6 KPRP NAA15 MDK GNG5 CTSB KRAS LRG1 RPS8 IL22RA2 SWAP70 ETF1 RPUSD2 PLAU PSMC5 PLCG2 PSMC6 STRBP HSP90AA1 GPS1 TPP1 CHMP3 PITPNB AK1 PPIF COPS3 PSMD13 PARVA PURB NOTCH3 PSPC1 LRPPRC PARP1 EIF4E FLII HPF1 PSAP PRDX6 CDC5L SRSF2 RBM25 LSR KEAP1 S100A10 SEC31A HAT1 SAFB2 FTO QPRT MAPRE1 GDI1 ALDH1A1 NUMA1 SKP1 SNRNP200 DNPH1 CTSA EZR CHORDC1 AP2A1 IDE SNRPD3 PSMC3 NSUN2 BCAM WDR6 OLFML3 YKT6 CTSF HNRNPR CUL1 DCBLD2 ABCF2 NAGK TBCB TOR1B PDIA4 PDXP GLG1 ADGRL1 RPS28 CSTB ADK DDX39B TRIM28 NPC2 PTGFRN DSG2 RANBP9 RPL27 HMBS YBX1 SCRN1 ELP2 CIRBP HNRNPC TNPO3 RPL31 HNRNPUL2 TTLL12 RAD23A FTH1 HINT2 LIF MB HTATSF1 CSRP1 NIPSNAP2 RPS5 PSMA7 TPM4 PSME1 ATXN10 PSME3 PFDN2 PTGR2 VASN GM2A HINT1 PSMF1 CAMK2G UGP2 DPYSL2 CCDC6 PABPC4 DNASE2 PPME1 TUBB6 ARHGEF18 GFUS CTNNB1 CAT ITGB1 ACOT7 ACO2 XPOT YWHAG BANF1 ACTN3 DRG1 FSCN1 PREP RRBP1 GNG12 RPL34 PDCD5 MME RNPEP USP5 SAR1B EPHA4 CALML5 SORD REEP5 IL1RAP CD109 KPNA2 NAP1L4 PSME4 GALNT6 GPC4 STXBP3 NUDT5 TPR MANF RARS1 DDR1 EIF2B5 ADGRG6 MYH10 CHMP1B RTCB CCDC124 CHI3L1 PCNA UBE4A GAPDH APRT PLIN3 SART3 CAPN1 PAPSS1 PTMA LFNG PEBP1 RPS6 HIBCH IMPDH2 SON BICD2 RAN RPS17 FAT1 CALD1 MET PGAM1 MYH9 TGOLN2 PGM2L1 PADI2 CADM4 PIN4 PPT1 LGALS3BP TRAP1 GYG1 IGFBP2 CHID1 TXNDC5 PPAT IMPA2 RPLP2 FBXO22 AP2B1 SDC4 TUBA1B DDX17 DBNL SEMA4B RPL27A ATP5F1A SETD1A CFAP47 MMP7 CHST11 EBF2 CAPRIN1 PLXDC2 ANP32A CTSL CASP3 ADPRS PRSS3 MAGOHB XPNPEP1 UBE3A STAU1 CNN3 CDCP1 MIX23 AKR1C1 UBLCP1 LAGE3 TCP1 HADH UPF3B CCT8 GOPC PPP6C IRGQ BOLA2 MSH2 SORT1 DNMT1 CAPN2 BLVRA ASS1 PNP PPIA SUB1 STC2 EIF4A1 GAS6 GNPDA1 VCP GSTP1 HSPA1L CROCC LXN TWF1 RPL17 RSU1 PSMB5 ABHD10 DTD1 STMN1 ATP6V1C1 PTPRF RARRES1 GSN SIAE CPOX PPP5C TUBB4B HACD3 DSG1 YBX3 SUPT6H SMS DDX42 CD44 FAM50A MACROH2A1 DNAJC3 RBMXL1 NIBAN2 GOT1 RBPJ SHMT2 PSMG3 NT5E PSMD11 SERPINB12 TCERG1 CDC73 EIF2B2 ELOC GGH B4GAT1 COTL1 CEP164 PSME2 VLDLR SLC2A1 ACOX1 MAP2K2 B4GALT5 MRTO4 ACY1 COPA AP1G1 HSPA13 SMPD1 VDAC1 CCN2 GPR180 COL4A1 ATP6V1B2 RPL35 ACTG1 PPL AGR2 SEC22B SMOC1 LTA4H P3H1 ACAT2 LCN2 G3BP2 EIF4G1 LUC7L2 HMGB2 PI3 CARS1 ERP44 PDCD6IP BLMH PDXK XPO5 HNRNPDL SMC4 SNRPB2 RPA3 EGFR LAMP2 FMR1 ACTL6A PRPF40A GNPNAT1 PTPRJ NANS ANPEP PCBD2 NUDT3 GET3 LBR MDH2 GMPS HEXA COX5B ECHS1 AP2M1 PLOD3 MDH1 GCSH TARS1 STAMBP ANP32E SUSD2 CAB39 DDX21 CCT7 IVL USO1 FRAS1 ANXA6 FLNA NPEPPS CD47 CTNND1 NUDCD1 RAB7A CAPNS1 B3GNT2 PRPSAP1 PRKAR2A ASL ADGRL2 PGM3 FUBP1 RPL35A HMGB3 DSTN HNRNPA3 XPO7 EIPR1 TMA7 PPP1CB CST1 DPP7 AZGP1 OTUB1 XRCC5 TPM2 TIPRL PSMA6 RPS21 TUBB AP1M1 MEMO1 ALDH9A1 GNB1 HNRNPF DENR ANXA8 C1orf122 SEC24C RTRAF NPM3 KHSRP HNRNPH1 HNRNPA2B1 DHX15 TRIM25 CSTA DUT CLTA CDK1 TSPAN6 KRT6A RBMX TLN1 UBA3 C2CD2L LLGL2 AKR1D1 RPS13 NHERF1 PDE6D SLTM TIMP1 RPL6 CLDN3 SZRD1 RANGAP1 LDHA PRKDC PSMD6 CUTC PAAF1 AKR1B1 PPP3CA RPS14 ANXA3 PHF5A IDS APEH SPTBN1 APEX1 SEC14L2 EIF5 PLOD2 RNASE4 COX5A DNAJB1 CPNE8 SDF4 GBA1 ROCK2 RPS24 HSD17B4 RBBP4 SDCBP S100A4 LARP1 HSPH1 SCP2 EEF1E1 KPNA1 ACYP2 TMEM132A ACOT13 SUPT4H1 SYMPK BPNT1 CCAR1 IST1 RCC1 PTPRK PSIP1 RNASET2 CDC37 AACS NUDT4 NPM1 ADSS2 DARS1 VIM FHL2 BUB3 EFTUD2 EPHB3 UBE2L6 KHDRBS1 SF3B1 CGN ARL8B ICAM1 SEMA3E TP53 NAA25 RPL7 DCTN4 RALY ATP6V1B1 COPS2 CIAPIN1 KRT18 RABGGTA KYAT3 RTF2 CPD KIAA0319L GLB1 CPA4 LECT2 FKBP4 CLU SYPL1 PEF1 VCL PRDX1 PSMA4 ADSL HMGCS1 PLSCR3 EEF1D UBA2 CNPY3 SMPDL3B HSPA8 UPF1 IGSF8 NASP PRP4K PNPO NCAM1 HNRNPU PANK2 CPM TIMP2 PPP2CA TPI1 RPL21 THRAP3 EIF4A2 EHD4 SPTBN2 RAD50 RPL12 WDR5 BABAM2 RHOG SMC1A DUSP23 EIF3D EEF1B2 RPL11 SF3A1 RPL29 LDHB LYZ LDLR ANP32B LMNA MYLK RPS7 FASTKD3 LSM6 PSMB7 CAPG CZIB LAMB2 CTBS NDST1 NAP1L1 CXCL1 PLEC HNRNPA0 PXDN PVR SF3B3 CPSF6 GNL1 WDR1 STAG2 COPB1 NAA50 ISG15 RCC2 NPEPL1 DDX39A AIFM1 RUVBL1 RPL26 UBE2V1 OAT CBR1 ATP1B3 ERAP1 PSMB1 CLASP2 PTBP1 RPL22 SF3A3 RIOX2 NME1 RPL8 HDGF THBS1 PRMT5 SOD2 PPIB MYOF C1RL UBAP2L MEGF8 FBXO3 CTSO RPS12 PSMB6 SGTA RPL14 ANXA4 SRSF3 RPS27 CAST CBS DNPEP GALM LEO1 FUCA2 DDX6 VPS13D RBBP9 CLSTN3 NUDCD2 EIF2A LARS1 AIMP1 SUMO1 MOV10 PTPA EPB41L2 PCBP1 SEC13 AIP YWHAZ CP U2SURP PSMD12 BROX TTC9C RPL4 P4HB STARD10 NTN1 ARPC4 NUCKS1 PSMG4 KATNAL2 EEA1 UTS2 VPS26A RPL28 LMNB1 ALDOC MIF PTGR1 RABIF TMPO ARRDC1 OSMR TRA2B GMFB CBX5 CD46 QSOX1 CARMIL1 TP53I3 BTD NECTIN2 CAND1 LAMC1 NECTIN4 CYFIP1 WBP2 TFRC UFC1 FKBP2 XPO1 PYGM DCPH1 PTRHD1 IGFBPL1 DYNLT1 DCTN1 ECPAS IPO7 NAMPT DCAF7 GBP1 PROM2 PAM EXTL2 GBE1 UBE2O EIF3K PM20D2 LTBP3 CSDE1 ILF2 SRSF1 DCUN1D1 PABPC1 KPNA4 COPZ1 MORF4L2 MRPS15 CTSZ TTC13 PGM2 DPP3 BOC PDGFC PLS3 FH WDR43 ELP1 ADAM9 ARPC5 CRABP2 RPL37A SMAP2 ABCF1 ANXA5 CCDC80 TPP2 S100A6 ACTB MRI1 PSG9 SEC24A UROD HNRNPK GNB2 ANXA11 CNOT12 AGO2 EIF1AD ARF6 PPA1 DSC2 FDPS SEZ6L2 HSPA4 TIAL1
